Paper: PMC10358317
Gene lists read by software from the paper's tables and supplementary files (Rummagene). Names were converted to human gene symbols, whatever the organism studied; row order is not kept.

Column: RA-013-D3RA02707D-s001.pdf-7-Unnamed_0; RA-013-D3RA02707D-s001.pdf-16-Effect_of_temperature
Genes (5): RPL24 RPL27 RPL29 RPL28 RPL26
